Source: Rummagene, which extracts columns of genes from supplementary tables. Genes are given as human symbols even where the study used another organism, and not in the table's order.

Genes (5): GAPDH, FTH1, NCOA4, EIF2AK3, SLC7A11
Column: antioxidants-13-00493.nxml-Table_1-Gene

Paper: PMC11047461
